Paper: PMC7442158
Gene lists read by software from the paper's tables and supplementary files (Rummagene). Names were converted to human gene symbols, whatever the organism studied; row order is not kept.

Column: v1.xml-Table_1-Unnamed_0; v1.xml-Table_3-Unnamed_0
Genes (8): VHL, SDHC, EPAS1, MAX, NF1, TMEM127, SDHB, SDHD
